Paper: PMC3789208
Gene lists read by software from the paper's tables and supplementary files (Rummagene). Names were converted to human gene symbols, whatever the organism studied; row order is not kept.

Column: bcj201344a.nxml--Antigen
Caption: <20% of 19 normal donor sera tested. These clones had their cDNA inserts sequenced (**Table 2**)  Identification of leukemia-associated antigensRHAMMDNAJA1RPS23EEF1GREPIN1RHOXMTHFDUSP33HBG2Antigens to which antibodies were present at baseline pre-vaccinationCDC25CING3PRKCSHNSD1HN1L
Genes (12): DNAJA1 NSD1 ING3 RPS23 USP33 HBG2 EEF1G CDC25C REPIN1 PRKCSH MTHFD1 HMMR
